Paper: PMC4744840
Source: Rummagene, which extracts columns of genes from supplementary tables. Genes are given as human symbols even where the study used another organism, and not in the table's order.

Column: fnsyn-08-00002.nxml--Gene
Caption: in vivo in fruit fly embryos as well as other model systems such as PC**1**  Gene manipulations of vesicular transporters/channels influence quantal sizeVGLUT1VGLUT2DVGLUT*VGATVMAT2ClC-3
Genes (5): SLC17A7, SLC32A1, SLC17A6, SLC18A2, CLCN3
